Paper: PMC9290104
Gene lists read by software from the paper's tables and supplementary files (Rummagene). Names were converted to human gene symbols, whatever the organism studied; row order is not kept.

Column: LIV-42-233.nxml--Unnamed_0
Caption: agreement with in vitro gene expression (Figure 3A), correlation analysis revealed that in the GSE**2**  Correlation of SERPINB3 with a panel of selected genes in four different CCA cohort (Cohort#1 = GSE26566, Cohort#2 = GSE45001, Cohort#3 = EGA00001000950, Cohort#4 = TCGA database) using data from public database. Pearson correlation between gene pairs was calculated using R and the "cortest" function, yielding correlation coefficients and P‐values (in italic). In bold genes significantly positively correlated with SERPINB3 in each cohortRStem‐related GenesBMP7CD44KITLGKLF4LATS1LEF1MAML1NOTCH1POU5F1SOX2TGFBR1EMT and ECM Remodeling‐related GenesADAM12ADAM17ADAM9CTNNB1GPNMBIL13IL4RITGB3MMP1MMP13MMP2MMP3MMP7MMP9SDC1SNAI1
Genes (27): KITLG, ADAM17, MMP9, MMP3, SOX2, IL4R, ADAM12, SNAI1, TGFBR1, ADAM9, IL13, CTNNB1, LATS1, GPNMB, LEF1, MMP7, BMP7, SDC1, NOTCH1, POU5F1, MMP1, MMP13, ITGB3, MAML1, CD44, MMP2, KLF4

Column: LIV-42-233-s002.docx-1-Gene
Caption: quantitative reverse‐transcriptase polymerase chain reaction (qRT‐PCR), were performed using standard assays described in the **Supporting Materials and Methods**  Supporting Information  Click here for additional data file
Genes (29): SDC4, ITGB3, ADAM9, NANOG, STAT3, POU5F1, MMP1, YAP1, GAPDH, KLF4, THY1, MMP9, ADAM17, VIM, CD24, ADAM10, PROM1, MMP2, BMI1, CD44, MMP13, MMP7, ANPEP, BCL2L1, NOTCH1, SNAI2, BMP4, SNAI1, SDC1
